Paper: PMC5698088
Gene lists read by software from the paper's tables and supplementary files (Rummagene). Names were converted to human gene symbols, whatever the organism studied; row order is not kept.

Column: v1.xml-Table_2-Unnamed_4
Genes (6): DNAJC13, FADS2, FUT2, HMGCR, SLC22A1, ST3GAL4
